Paper: PMC3544476
Source: Rummagene, which extracts columns of genes from supplementary tables. Genes are given as human symbols even where the study used another organism, and not in the table's order.

Column: v1.xml-Table_III-Unnamed_0
Genes (5): CYP19A1, CYP1A1, CYP1B1, ESR1, ESR2
